Gene lists read by software from the paper's tables and supplementary files (Rummagene). Names were converted to human gene symbols, whatever the organism studied; row order is not kept.

Genes (10): TLR5 TLR10 TLR7 TLR2 TLR8 TLR1 TLR4 TLR9 TLR3 TLR6
Column: oncotarget-08-91860-s002.xlsx-C_NSCLC_stage_1_analysis-Meta-analysis_results_for_associations_between_the_TLRs_and_overall_survival_for_NSCLC_patients_for_stage_1; oncotarget-08-91860-s002.xlsx-D_ADC_stage_1_analysis-Meta-analysis_results_for_associations_between_the_TLRs_and_overall_survival_for_ADC_patients_for_stage_1; oncotarget-08-91860.nxml--Unnamed_0; oncotarget-08-91860-s004.xlsx-A_Pan-LC_altered-Gene_symbol; oncotarget-08-91860-s004.xlsx-C_ADC_altered-Gene_symbol
Caption: Meta-analysis results for associations between the TLRs and overall survival for ADC patients.*GeneTLR1TLR2TLR3TLR4TLR5TLR6TLR7TLR8TLR9TLR10

Genes (832): SLC25A19 PIK3CG CXCR6 FAR2 CTLA4 SLC2A5 OLR1 NOD2 CSF1R MCOLN2 GAL3ST4 B2M ADA2 HLA-DRB1 ICOS RAB30 GPR31 IGSF6 TNFRSF4 C1R MOB3B KLF1 AKNA SLC29A3 SLA TDO2 ATP6AP2 FCGR3A PLEKHO2 ARHGAP18 IL7 RGS18 EPM2A ARID5A SLAMF8 ITGB7 SSPN PRAM1 ACP5 SNAP23 GMIP WIPF1 PDCD1LG2 SHARPIN GPR137B LILRA3 ARRDC4 TYROBP SPATC1 CASP5 ATG4C PLA2G4C HSF5 NKX2-1 STX7 SPN CALHM5 SIGLEC1 THEMIS2 BEST1 TBC1D10C CD200R1L FCRL6 ARHGEF6 GPATCH11 BTN2A2 ITGAL SAMHD1 RAB8B SP140 SLAMF6 RAB40C CCL3 GPR141 LILRB3 CD300LB NLRP3 CD5 PEA15 PTAFR TMOD2 APOBEC3C AGAP2 TNFRSF1B CORO1A LCP1 GIMAP6 CALHM6 CARD9 CRYBB1 BCL2A1 TNF GPR174 HPGDS CLEC4A APOBEC3G IL7R GIMAP7 IL2RA EVI2A SLAMF7 FCN1 GNB4 CRHBP SPI1 CD300A CARD8 UBE2L6 NECAB3 TMEM236 PTGER4 LILRB4 ITGB2 FPR1 JAK2 OSTF1 RASSF2 IRF8 INPP5D WAS GYPC VASH1 ARHGAP15 IL23R RASSF4 OLFML2B ZNF444 RGL3 BHLHE41 TBC1D4 FOXP3 MSL3 RTN1 CLUH M6PR EAF2 CCR8 PLA2G7 ANKRD44 CEBPD CD72 VAPA SLC8A1 IRF1 NLRC5 SPP1 SYT11 PPP2R2B PAPSS1 TMEM86A ZNF831 LILRB2 CCL28 FIG4 PRKCB CLEC4D CSF1 PARVB STK4 TRIM22 ACAP1 CD33 GLYATL3 CD37 HAPLN3 P2RX7 CRTAM PXK PARVG CCL4L1 ITK CD68 CYLD TIFAB CD53 TMEM150B IL18BP PSAP EMILIN2 GRB2 ATP10D FNBP1 LIMD2 S100Z ENPP2 LCP2 XDH IL15 APBB1IP POU2F1 OLIG2 DPEP2 MPP1 SIRPG CCL2 MPEG1 ACTR2 ST3GAL2 SH2B3 GSDMA ITGAX FCGR2B CD163 GIMAP1 APOL3 CARD6 STAB1 MS4A6A CCL4 AOAH LARGE2 PSTPIP1 FFAR4 AMPD3 BTN3A1 SLC25A53 STARD8 ENTHD1 PPP1R16B RAP1A BMP2K GPNMB ENOX2 KCTD12 OSCAR HCST ZNF699 CTSK PLEKHA2 PABPC5 DOK2 TNS3 ITGAD SERPINB9 STAT1 CXCL10 CCL3L1 ABCA1 CMTM1 SPRED1 CT47A1 ESYT1 PKD1L3 HLA-DPB1 FMO2 CR1 PLEKHO1 NCF4 ARSB LNPEP ZEB2 RNF13 LST1 MCTP1 SSX3 GPR55 HK3 BAG6 JAK3 GPR155 SLC9A7 MAT2B LRRC8C IRF5 KLHL6 SIGLEC5 DSE GAPT KIF2A GGTA1 CD2 SAMSN1 SLC15A3 TM6SF1 CPED1 CCR5 CAMK4 TNFAIP3 VSIG4 LDLRAD4 LILRA4 P2RY10 IFI30 LPXN TMEM52B CLEC9A PLCXD2 ZBTB32 JCHAIN TNFAIP8 NDST2 TIPE2 CD3G CALHM2 RAB3D CD8B FCER1G EPSTI1 CD3E NFATC2 PARP8 PTPN6 BLNK SACK1H SLC31A2 SLC1A3 CD14 STX11 GYG1 NCF1 CRLF3 KLRB1 HAAO VCAM1 RELT CCL8 TBC1D9 LPAR6 PIK3AP1 LMO2 ACER3 NAAA TMEM106A MANEA SNX10 ATG7 RCSD1 GIMAP4 ALOX5 SLC25A40 PIK3CD CTSZ SGCG RAC2 ARHGAP39 P2RY8 TLR8 SLA2 LAP3 ARHGAP9 LILRB5 SOWAHD LCK MFSD1 EGR2 RAB3IL1 CD4 BACH1 CTSB P2RY13 SAMD9L BTLA CYRIA TMEM26 TCF4 TEAD3 CAMK1G TNFSF13B SH3BGRL HLA-E EOMES IFI16 LAPTM5 PPP2R1A OGFRL1 PRCP CPVL PDE6G CCDC9 MOSPD2 PCYOX1L RAB32 HSD11B1 GBP5 ABI3 CXCL9 GFRA2 SLC28A3 CD1D LILRB1 AIF1 RBBP8NL LACC1 FGD5 ACSM5 PILRA GIT2 DMXL2 NRROS TXLNB FLI1 NLRC3 HCK CD101 SAMD3 SGTB PLXNC1 CAMSAP3 LY96 STAC CLEC6A TLR6 PREX1 ADGRE3 SIT1 CCRL2 NFAM1 GPR34 MSR1 SLFN12 RAB33A GMFG MARCKS GBP1 LY86 ITGA4 NCKAP1L BBX NXPE3 BTN3A3 SIGLEC8 MKNK1 GPR183 SYK PLEK CD200R1 CD3D NR2F6 ADORA2A EPS15 SIRPB1 ZNF267 SNAI3 LUM CYTIP SIGLEC7 CACNA2D4 MNDA CD6 HLA-DOA C3AR1 PMP22 CD180 PVRIG KLRC4 RASGRP4 PELP1 FLT3LG AQP9 RAB39B PIK3R5 IL12RB1 RHOG TMEM140 EPB41L2 FCGR2A CLEC7A CYBB LAIR1 PDE4B IFNAR2 CSF2RB LAX1 PPM1M NECAP2 ZNF101 TNFSF8 CIITA CNTROB PTPRO HCFC2 ADAP2 SLC35A5 OR5M1 RASA2 OSBPL11 DOK3 TMEM51 FMNL3 GZMM TMEM200A LILRA6 CD83 CD300C TRIM21 NAIP TRAF3IP3 SLC36A1 CNRIP1 P2RY12 VAV1 IL16 PLA2G2D ADPRH SIRPA IL18R1 SASH3 UBD COTL1 CXCL12 CX3CR1 CCR6 VPS26C GAB3 GIMAP8 TREM2 PTPN22 NAGA ASB2 PLA2R1 SLCO2B1 PTPN7 GZMK LHFPL2 MGAT1 LRRK1 CASS4 ZBTB42 ABCD2 CYP2U1 RASA3 GLIPR2 RESF1 RASGEF1B FYB1 RUNX3 BIN2 STAC3 SELENOP CD28 FOLR2 PPP1R2B FPR3 SLAMF1 C5AR1 SIGLEC11 RAB29 SSTR3 SIGLEC9 RRAGC LILRA1 ARHGAP30 HCLS1 FASLG SIGLEC10 SUSD3 GPR84 EVI2B FXR2 SIGLEC16 APOC2 SELPLG IL21R PLXDC2 KCNAB2 GNA13 MYO1F LIMS1 TRPV2 HLA-DRA SLFN11 MAP4K1 RAB39A GPR82 VPS52 DOCK11 ARHGAP25 ARHGEF3 MOB1A SLC18A1 GBP4 TMEM81 STK38L CASP10 CMKLR1 FCGR2C UBASH3B ADAMDEC1 HAVCR2 CSGALNACT2 GPR65 TAGAP OSTM1 CD40 CASP1 MRC1 CD84 CHN2 PCYT1A MS4A7 ARRB2 GPBAR1 CD200 PYHIN1 GRIN3A SIK1 TMEM229B GRAP2 IRF2 TNFSF18 SERPING1 CD247 IL2RB OVOL2 QKI CCL23 PPT1 MITF NCK1 CD40LG GPRIN3 HLA-DQA2 PLA2G15 GPR18 UBASH3A LY75 KBTBD8 SNX2 SLC2A9 ARL11 DOCK10 C1QC KCNJ10 TEX11 NAGK KCNK13 RGL4 SEMA4D N4BP2L1 ADGRG5 APOL4 RP2 SLC9A9 TTYH2 MYO5A C1QA MTMR8 TLR4 GAS2L3 APOC1 CYTH4 F13A1 KCNH4 GIMAP2 CD52 CHRNA6 FGR ITGAM SCIMP NCR3 KMO GPRC5C LPAR5 TPH1 CYSLTR2 TSPAN33 GFI1 MGAT4C LILRA5 ATP8B4 FMNL1 VCX3B FERMT3 STAT5A CCR2 BRS3 AP1S2 IL4I1 DCN TSHZ3 THEMIS RUBCNL LRRC25 OLFM3 CD86 SH2D1A OR13G1 TIMD4 DOCK2 PTPRC EBI3 NME8 IL10RA CD209 LACTB PLCG2 GAS7 NEDD4L CD48 C1QB KLRD1 CCL13 SIRPB2 ALOX5AP CTSS CD27 KLRK1 IKZF1 LAT2 CASTOR1 DCANP1 DNAJC5B CD244 CD163L1 RCBTB2 CCDC88A HVCN1 JAZF1 HLA-DPA1 LXN CORO1C DAB2 NLRP14 FAM78A ATP6V1B2 TLR7 CEP85L CLEC12A KCNJ5 IGSF21 DNAJB14 DDO APOBEC3D MAP3K14 NABP1 RNASE6 IL27 MGAT4A CD93 IL2RG SNX20 MGAT5 CORO7 IL1B MAF GNG2 HDX MAFB CSK GLIPR1 NLRC4 DOCK4 IKZF3 NEU3 LIPA GIMAP5 RASAL3 PIPOX FRMD4A MFNG YWHAH ARPC2 TIGIT CEACAM21 CLEC5A FCGR1A LY9 FGD3 VSTM1 IL10 HIVEP3 LRRC47 CARD16 DOCK8 CLEC10A ATG3 ESRP2 CD300LF CD80 PLCL2 GCNT1 GNAI2 SYNE3 CLEC4C STK10 MS4A4A SIGLEC14 PLB1 B3GNT2 GM2A PIP4K2A CD74 FPR2 FLT3 HLA-DQA1 EEIG2 FKBP15 ABCA6 SLC7A7 TMEM121B PWWP2B TRAF1 KCNMB1 NAALADL1 RASGRP3 JAML MEI1 BTK SLC2A6 CD226 MILR1 CTSC LTA PER1 CD8A LITAF RNF208 SIRPD IL9R CCR1 ZAP70 LYL1 TRAT1 AKNAD1 TFEC TRPM2 HLA-DMB SHMT1 IGFLR1 ADORA3 PTGS1 FGD2 ENTPD1 NCF2 CCR4 TESPA1 CSF2RA TLR10 GRK6 NPL DAPP1 KLRG1
Column: oncotarget-08-91860-s003.xlsx-A_All_genes_coexpress_with_TLR1-Gene_Symbol

Genes (5): TLR4 TLR8 TLR7 TLR6 TLR10
Column: oncotarget-08-91860-s003.xlsx-B_TLRs_coexpress_with_TLR1-Gene_Symbol

Genes (697): ABCC12 SELENOI MNDA RASSF2 HPGDS CD200R1 SLC10A7 BTN3A3 PPWD1 BBS2 CENPC SLC4A7 FYRD1 LPCAT2 PRC1 TFG DARS2 NPC2 HIP1 CDKN3 GALNT18 AURKB RRM2 CAPN3 RCBTB2 RGS7BP IL22RA2 TTC12 TLR3 RUMY2 ZNF546 ANK3 SLC39A8 BYSL ARHGEF6 GNAO1 PTK2B ZNF665 N4BP2L1 TANGO6 NHSL2 C4A ARHGEF39 SAPCD2 FCER1A EIF5A RACGAP1 SIGLEC6 KIF18B CD74 CARF BBS1 SRGAP1 ZNF709 NPFFR1 CHD7 SETDB2 MGRN1 NCAPG2 DUSP4 PCDH20 MYBL2 ATXN7 ARHGAP39 KCTD7 CHIC1 HLF KIAA1549 LEFTY2 TRIM22 IL6ST TTYH2 CDCA5 RBPMS2 ABCA13 RAD51 RBMS3 CLCC1 CAPN13 LDAF1 UHRF1 GGA2 CDK15 ZNF608 ZNF175 DPYSL2 NAPSA CDCA3 RASGRF1 NCAPH TERF2IP PIBF1 HLA-DRA FRY THUMPD1 RNPC3 REV1 ORC1 TK2 CCT3 CYRIA DNMT3A KDM7A POLK GTSE1 APLP2 ATP10A TNC CNMD PLD4 RIOK2 PKMYT1 ST8SIA4 SEL1L3 SPMIP8 HLA-DPB1 PGD CADPS2 PWWP2A GPR34 CRYM UBA7 ABCC11 INPP5B CD207 SLC34A2 ADCY9 CASS4 GRAP2 C4BPA DOCK9 HAS3 PJA2 SNX29 ZNF658 TEX9 TRAF2 HOXD1 KIF23 TTK TRMT10B NT5C1B MAGI3 CPEB4 SARM1 GATA1 DMBT1 PEDS1 ZNF442 ECT2 ZNF700 CDC25C EIF4A3 PTPRO CHD9 SPC25 SNX25 ERCC6L OIP5 RILPL2 HPGD ARHGAP11A TANC2 F11 MPZL2 MAPK10 ARHGEF3 ZFX FCHSD2 DMXL1 RGS18 ARHGEF9 DNAH11 P2RY13 SLC25A1 TFPI CPA3 SLC27A4 SLC18A2 B4GAT1 SPRED1 TRIM11 ZNF836 CCR6 HDGF RAB11FIP2 PGPEP1 PTGFR C2CD2 IFNAR1 RIC3 RXRG MID2 TMEM87A STXBP1 CKAP2L ARHGDIB PTPN22 SLC43A3 RBM43 CDC42SE2 SSBP2 S100B HERC3 LRRK1 ESPL1 STOM NRGN CD44 TEF MTM1 GGT5 ZNF563 IL1R1 VWA5A CENPA ITSN2 PREPL DEPTOR ELF2 ZNF763 TRIM16 LCT SLFN14 BCL11B FAM13B KDM4C PARP16 CARD8 MAML2 HDC RNF130 RBL2 DDAH1 EIF5AL1 SPN UCK2 CEACAM21 BRI3BP PYCR1 KCNA3 HLA-DMB PLA2G4C FOXM1 NKIRAS2 TPSB2 IRX6 MTRR VPS26B UBE2T LYRM7 MR1 PSMC3IP SGO1 CRIM1 ATP8B4 PGF SCARF1 NFIX SGPP2 EPM2AIP1 UCN3 ZNF791 KIF2C JAML KRT8 TENT2 NCAPG ALPK1 SPTLC3 METTL14 SMARCA2 GPC4 DENND2B MISP HSF1 ZNF490 PIGR TIMELESS CHRNB3 WWC1 CD1E TEAD4 ZFP2 MAP3K3 PDPK1 SIRAL1 SRGAP3 NR2F6 SLC52A2 GSAP MLF2 NUF2 NDC80 KIFC1 PBK MEGF11 CIRBP NEXMIF PUF60 RASSF5 SHROOM4 MLLT1 DVL2 MAP3K1 ARHGAP24 TICRR FCGBP EEF2K BLNK ZNF333 UNG IVD LRRK2 RASGRP4 PTPN3 CCDC137 BASP1 ZNF557 CYLD PTOV1 CEP55 TRIM14 RFXAP ANO5 PLA2G4F GLIS3 CENPF LRRC59 TMEM243 KIF11 DRGX S100P TIMCC HELQ PTPRG KIF27 YWHAZ DYNLL1 CERT1 LURAP1 SCN1A ST3GAL6 CDC20 CAMK2D POLQ GANC AIF1 NHS GAB3 ZNF141 ZNF441 ZFP36L1 ARB2A ZMYND19 HLA-DPA1 RAB43 DOCK10 PTGES2 SNX2 TESPA1 CCR2 NFKB1 OVOL2 FCGR2A CD83 EPS15 ACOXL MS4A2 MGP BUB1B SPAG5 MTMR6 MTMR2 ZNF750 ZWINT KAT2B GAPT HCRTR2 PLEKHM1 CDT1 DTWD2 HDAC2 ARHGAP31 ZNF426 PTPN13 KIRREL3 ABCC6 BIRC5 SCRIB MOB3C FBXO38 ZNF493 TMEM131L FGF9 LHFPL3 SPRY2 SKA3 TRAIP TLR7 CCNJL IKBKB P2RX7 BNIP3L NIPAL3 CFTR PDIK1L NFIC NTRK1 MTX3 CTSO KCNJ15 BEX5 CASP1 PHF11 ZNF44 STK39 RCCD1 HABP2 YTHDC2 PSMB5 PDE4DIP SH3BGRL EMC6 ZDHHC15 MORC3 TRIM28 ZNF564 E2F1 PLK1 GNG7 NTN4 AUTS2 ZNF540 CEP120 GCNT4 NIPSNAP3B ITGA4 EFEMP1 PPM1G FASTKD4 HLA-DRB5 CYFIP2 ZNF319 TOX MRPS16 CBX7 TAOK3 CA5B SACK1D NAIP ZMYM6 SAP30L HLA-DMA NDST2 CDCA2 HLA-DQB1 TRPC6 ALYREF RAI2 ZNF671 CLDN7 RGS13 MAPKAPK3 STING1 NUSAP1 GTF2IRD2B TRIM23 STK32A LDLRAD4 ITGB3 PVALB SCO1 SLC25A46 PARP4 CGNL1 HLA-DRB1 PSMD4 DLGAP5 ANKRD44 DPYD HNMT CLK4 RAD54L CDC45 FOXK2 IQGAP1 BLOC1S4 ZFP3 SNF8 ADRB2 POC1A FRMD4B TNFSF10 ECHDC1 CACNB4 MCM10 CYP2U1 SHC3 TPSAB1 SNRPA1 KITLG CERKL TCP11L2 ZP2 ANKRA2 CACHD1 PFDN2 SLC25A23 TXNDC15 KPNA2 F8 MFNG MAN1C1 CFAP221 RUMY1 ZNF14 FAM161B CDC25A ATP6V1B2 P2RY12 FLAD1 NLRP1 HSD17B4 UBE2M SLC41A1 CYP4X1 BTN2A2 SLC27A1 SLC25A30 GPR68 CCDC69 TLE4 UBE2S ADRM1 GPR82 MSANTD4 ACAD8 JMY MAP3K5 DTL KCNK5 TNFAIP8 BTK TACC3 CDKL2 GALNT10 CD1B CX3CR1 GTPBP4 MICAL2 SLC15A2 SNX20 JADE2 IFFO2 SUSD6 ATP13A4 MTFR2 COLEC12 BDH2 USP5 HJURP CD1A BLM CX3CL1 FANCI CHST2 PFN2 AMPD3 REPS2 EME1 RNF141 ANKHD1 ARHGAP20 CD33 CDCA8 STS RBPMS PTPRJ CD96 CLEC4F EIF4E3 CDH20 ETV1 TMPRSS2 THBS4 USP4 AGL DOCK8 RGL1 EIPR1 RNF175 RAB10 USP44 KBTBD4 DPP4 ATXN1 NOVA1 MCC H1-7 SCGB3A1 OR5K2 FNIP2 MELK SYNJ1 RTN4RL1 PSMD1 CHMP1B ZNF25 BIVM RUMY4 APOBEC3C CEP112 MRGBP PIP ZNF136 NECTIN3 RGMB DEPDC1 HLA-DOA CHRDL1 RASGRP1 TPX2 ZNF430 SCTR ANKRD22 DOCK4 LY86 CSF1R ZNF510 RECQL4 CCNB1 ATM PCDHB1 RBSN NR3C2 MGLL ERBB4 CLEC4A FAT4 KCNK13 SFTPA2 KIF14 PIK3R1 CENPO PGAM5 PUS1 TOP2A SFTPA1 STEAP3 PTAR1 CACNB1 CYSLTR1 GCSAML KCND3 SYNDIG1L PTMS ZMAT3 ZNF844 BAG2 AURKA ZFP90 BUB1 NME5 MBLAC2 PTCHD4 KIF4A NEK2 ENTPD3 SNX30 HAND1 PURA PER3 WDFY3 CD1C RAD54B CREBRF SLC60A1 GPLD1 RSBN1 ROS1 ASPM HLA-DQA1 CCR4 FGFR2 MEF2C LOXL4 TROAP ALK GLB1L3 MAGEE2 CIITA RPS6KA3 VPS13C TGIF1 MID1IP1 TLR5
Column: oncotarget-08-91860-s003.xlsx-C_All_genes_coexpress_with_TLR2-Gene_Symbol

Genes (609): ATP7A XXYLT1 EMC9 ZNF441 TRAPPC11 ALKBH8 CCNF IRF2 FGF9 CEP112 MTFR2 NFKB1 HLF ANKFN1 DOK4 PTGES2 MPHOSPH8 VPS13C TMEM161B ZNF791 AHCYL1 ADRB2 SACK1D MAP2K5 ORC6 MATN3 CFAP97 TPX2 ARHGAP31 MRPL12 RPIA DNAJB14 DPH7 FAM120A TACC3 SLC4A4 CCNG1 PABPN1 POC1A SRRT CEP131 B4GALNT4 MYO5C THG1L KLHL2 CREBRF POFUT3 BCL2L12 PARP3 STOM CPEB4 CAST MR1 DSN1 PDCL3 OTP EXOC8 CACHD1 APOBEC3C PTPN13 PPM1B CLINT1 ETV1 ABCA8 DDX55 TRIM34 LTA4H PYCR1 TEF NIPAL3 PIGU ZNF671 MRTO4 KIRREL3 BANP SNRPB PSMA7 ZNF48 FRMD4B AFF1 SLC52A2 ENTPD3 TPK1 PURA RNF125 SUV39H2 AGGF1 DPP4 FGFR2 GPR137C ZWINT RSBN1 F8 DDX60 ACSM3 DNM2 ITGB6 ARAP2 CYS1 IPCEF1 SPAG5 TIGD5 DTWD2 DNAJB6 TROAP RUMY2 RILPL1 FBXO5 PIF1 NABP2 PLEKHA7 E2F1 RBM43 CAT NEK1 HSPBP1 ESPL1 TBCB PJA2 REPS2 ZDHHC7 CENPO SH3RF1 RAB14 PSMC3IP CDC42SE2 FAT4 BDH2 RCOR2 C4BPA CNOT6L DPYD PDZD2 UFSP2 ALKAL2 INPP5B DDAH1 SLC66A1 ZNF513 MORC3 ADGRE5 BLNK YIF1B CDKL2 PPP2CB SLU7 WASF1 TNNI3K ARHGAP24 MIA2 VPS26C KIAA0040 AUNIP POLH CHFR RFC5 CPNE1 PPP2R3B NOD1 SMPD4 DAZAP1 JAK1 LRRC45 ARHGEF3 STK32A NKIRAS2 SEC61A2 TTK MEGF11 PRDM5 CCDC68 TMEM37 CHIC1 IFIT5 CYTH3 CDC25A GSAP RNF175 CTDSPL SRSF9 ROS1 MEX3D RUMY4 FBRSL1 MS4A2 ANKRD39 MTM1 GANC DOCK9 KIF2C TOMM40 HS6ST1 ILF2 NAPEPLD ARHGEF28 CYP4V2 HMGB3 PARP16 KPNA2 IL6ST EMX2 ANO5 SLC2A13 ZNF768 PTOV1 MRGBP OTUD4 TAOK3 ZNF490 TMEM184C YBX2 MOB3B CCNB1 HAS3 MAZ DNAJC9 SHROOM4 AASDH CBX1 ELF1 TNIK MEF2A CENPC MTBP CBARP CDKL1 IVD ALPK1 PTMS TMEM87A EPS15 SFTPA1 FNIP2 CDK2AP1 RASSF5 TRIM22 SGPP2 HDAC2 PTPRJ HLCS PLA2G12A RTKN BUB1 RERG ZNF563 EIF2B4 SLC35E1 BTN3A3 DSCC1 CHTF8 CLCC1 CERCAM TUBA1C KIFC1 CBX7 CORO2A TDRD3 TXNIP PIBF1 PFDN2 SBK1 MAP6D1 AHCYL2 CARD6 SLC25A30 SH3D19 SLC6A20 PARP4 CDH24 SF3B4 NAPSA KIF20A MGLL H2AX PREPL FBXL17 UNC119 MTA1 PLS1 PRRG4 PLEKHG5 TLR5 CYBRD1 RNASEL RAPGEF2 SNX30 CERT1 SCAPER ACADL UCN3 LRRC52 SLC39A8 HSD17B11 UBE2C U2AF2 ZNF844 RABGAP1L GTF2IRD2B CDKL5 CASP1 FMN1 CADM4 BTN3A2 TIMCC KIF15 UNG METTL14 TTL ERAL1 FSD2 CDCA4 CD40LG MBNL3 SLC10A7 EFCAB5 ZNF658 RXRG EFCAB14 KDM1A HERC3 NFIX WRAP53 IQGAP1 RASGRP1 BTN3A1 NCAPH GRAP2 MAPK10 CHD9 DBF4B TRAIP LTV1 TMEM81 CCNJ ACTR5 STMN1 SGMS2 GDPD2 SETDB2 CCPG1 PGP PDSS1 PIMREG TMEM201 MEF2C PTAR1 DENR ZNF385B AKAP13 FAS POLK TRPM7 WDFY3 CCDC158 SLC25A10 USP54 SOX12 PGAM5 MLF2 CCDC137 FAM149A CENPA MIIP MMAA USP8 EPS8 HTR4 KCND3 AURKB NEK2 HLA-E VAX2 HSD17B4 TMEM192 CASKIN1 DENND2B SPG11 NRGN BIRC5 CDKN2AIP VPS72 SCAI PITPNM3 SNRPF ZNF771 UBE2T TDG PGPEP1 NUP85 MAT2B PCDHGA10 CEP55 ANK3 FGD4 SEC24B PITPNC1 SRPK3 SAPCD2 NELFCD SYNJ1 PIK3R1 FEM1C FAM13B SFTPA2 PPP3CA MRPS26 LRBA RAB27A TMEM243 MEX3B FADS2 PAX2 PAK1IP1 PDIA4 AURKA RAB27B NTN4 RAD54B CAMK2D BCL2L14 CDC34 CDC45 RBM17 USP53 PARP8 CBR4 SNF8 SKA3 MOB3C ARFGAP1 RETSAT VRK1 SOX4 NECTIN3 XPC ARID4A ZNF442 DRAP1 AKIRIN2 ANAPC7 CYLD NUF2 DENND4A BLTP1 APLP2 ARHGAP39 ERMAP FAM161B CAPN3 TRIM14 GNAQ PEDS1 ZBTB17 SH2D4A FCHSD2 CDCA3 BCL11B SLC25A4 HJURP ALYREF PUS1 TUBAL3 GID8 PPP1R17 MPZL2 RAB11FIP2 KCNK5 PECR EFEMP1 NR3C2 PHACTR1 UBE2S PSRC1 PPP4C KIF3C AGL SNX25 GALNT10 SHROOM3 TMPRSS2 ANKRD44 SLC45A1 MAGI3 WWC2 TSEN54 CENPW KMT5C TRANK1 NT5DC2 GCC2 CDCA8 EME1 APC CHTF18 EHF TLR2 LEFTY2 TUBG1 MTRR NUDT16 ZMYND19 RAE1 MAML2 TRIM5 TNFRSF11A STING1 RECQL4 NUDT12 STIP1 FCHO2 SNRPD1 FAM50A TBC1D2B RAC3 DMXL1 GLRX5 RAD54L RMDN2 GINS1 TIGD3 MANF FOXK2 FOXR1 COLEC12 PROCA1 ZNF668 KAT2B CD59 PAFAH1B3 SMARCA2 LDLR WRNIP1 PRRG1 ANKRD22 MEX3A SPRY2 SLK PRKCQ SPRED1 MYBL2 CRIM1 UBA7 SCAND1 MMP28 TMEM245 DNAJB11 FAM171A2 CCDC167 RUMY1 IL7 STN1 SRM XPA HIPK3 ERCC5 TIMELESS MCRIP1 KIF18B KCNJ5 GCNT4 CDS1 ITSN2 SLC25A46 LSM14B PFDN4 ANKRD13D FRY DENND2D CLCN3 BIVM CPA3 SEL1L3 RAD51AP1 CREBL2 ADRM1 DNMT3A HOXD1 CTSO SH2B2 PFN2 EIF4E3 FANCG ERAP1 THRB FAM13A CDC20 IDH2 SORBS2 GPS1 NCMAP ARHGEF6 SMIM13 PDE4C COPS7B GAB1 GALNT18 RIMS3 PLK1 GJB1 LRRC55 SCTR LDLRAD4 TPSAB1 LRRK2 CSE1L G3BP2 ZNF608 DISP1 ITGA1
Column: oncotarget-08-91860-s003.xlsx-E_All_genes_coexpress_with_TLR3-Gene_Symbol

Genes (1230): GLIPR1 ABHD6 SLC30A4 BTK P2RY1 B2M IL21R LPXN HAAO SLC7A7 HAVCR2 DHODH PIK3IP1 ATG4C CCDC24 FCRL5 CLUH PDCD1 CC2D2B LILRB2 VAV1 ATG7 MPP1 IL2RB CCL4L1 RAB25 FGL2 GPR132 DOCK4 CD14 RAB39A SH2D1A FCRL6 AIF1 THEMIS OTUD1 SLC11A1 FCN1 DYSF ST8SIA1 CLEC7A CSF2RA GPR155 LPAR5 ZNF699 ZDHHC16 SIRPB1 TXLNB CORO1C HEG1 RAB3IL1 NCOA4 DNAJB2 D2HGDH PXK FLVCR2 PABPN1 FCER1G ARRB2 MS4A4A FGFR1OP2 SIRPA KMO CYSLTR1 ADORA3 ACE CLEC1A CXCL9 MCOLN1 SHARPIN APOC2 ALOX5AP SLC25A53 CAPG SLC75A1 ZDHHC20 DOCK11 ARHGEF6 CD33 CETP FLI1 IL26 STK4 CDK15 RGS18 DOK3 RNASE6 PLCXD2 EGR2 CD200 CARD16 RC3H2 ADAMDEC1 RBBP8NL COTL1 ZYX TRANK1 BCL6B DNAJB14 STAT5A CLEC12A MRC1 GAR1 LY86 P2RX7 ECM2 SAMHD1 FOLR2 SERPINB9 RASGRP2 MAN1A1 ICOS ZFYVE26 GLIPR2 BMP2K CHTOP MGAT4A RNF208 FAM222B P2RY8 ITGA4 ZAP70 NCF1 LAP3 PLEKHA2 FERMT3 C1QC CD101 SIGLEC10 HNRNPL SIGLEC1 IFI30 ANXA6 IKZF1 MRM1 CRHBP KCNAB2 STK10 MYO5A TMEM81 CGAS DHRS13 EHD4 NELFA SGTB CLEC4G ANGPTL7 IL21 SMPDL3B NLRP3 STARD13 FLT3 ACTR2 RSPO1 EPSTI1 CCR6 MEOX2 CORO7 PRF1 P2RY13 MCAT GPR84 NME8 SSTR3 TDO2 TNS3 SSPN CMTM2 SNRNP35 CCL3L1 CRYBB1 PMP22 CSF2RB LACC1 SLIT2 PTPRC POU2F1 BTN3A1 TRAPPC12 MS4A2 SLC37A2 GRN SFT2D3 RNASE2 GIT2 HNRNPU CD226 DKK2 TNF COL6A6 EIF3CL CCR2 VCAM1 CCDC141 PLEK DOCK10 SLC36A1 XRN1 WAS LAMA4 MSL3 CD84 GAB3 SNRK DBNDD1 TM6SF1 TRIM21 PRAM1 TMEM236 SLC15A3 ACAP1 TNFSF13 CACNA2D4 TPP1 VPS52 PPP2R1A HLX GPR82 WDR7 MAN1C1 GAS7 PKHD1L1 PARVG STAC GIMAP8 CTSK FAM124B CD200R1 MSRB3 PSTPIP1 TRAPPC3L ARID5A ART4 JAML LCP2 SLAMF6 SNAP23 S100Z HRAS GBP4 JAK3 AP1M2 SEMA4D CXCR2 STARD8 SLC2A9 WRNIP1 TFEC GYG2 KIAA0040 ERAL1 GJA5 BIN2 RFLNB ZUP1 ULK1 ABCA1 SDCBP CD200R1L NFAM1 TGFBR2 PRDM1 MAP4K1 FAS ECSCR PELP1 LILRA3 HID1 GRAP2 SYNE3 MRPS5 LIPA GNA13 CTLA4 OR2F1 HLA-DQA2 EPM2A CCL18 BTLA DOK2 GBP1 RRP1 SDS KLRK1 LCP1 ADH1A TGFB3 FAM13C FASLG P2RY12 RUBCNL RTKN LXN MYCT1 RASGEF1B FCGR3A FNBP1 ARHGAP31 CHURC1 STX11 SLAMF7 RCSD1 FOXN2 GIMAP1 CD1D LIMS1 CSF1R TESPA1 TKFC CLEC9A GBGT1 CCL14 GPR137B AARSD1 ANO6 TCF4 PTPN7 MCOLN2 ARPC2 AP1S2 NAGK MRAS MICAL1 NAALADL1 SIGLEC5 IL16 PLA2G7 ADRB3 CCR1 NFATC2 NCKAP1L RASSF5 TMEM255B CCR4 PLEKHO2 SLAMF8 GNGT2 VWF M6PR IL7 IL3RA SNX2 MOB1A GPR55 MEI1 SPRED1 EVI2B CD180 MYLK ABI3BP BNIP2 CD300A PRSS16 LCK LST1 ANP32A ZMYND15 MRPL23 RGL1 GYG1 TMEM140 SLFN12 GGTA1 AMPD3 DLG2 CBX8 KDF1 KAT2B ARHGAP18 LRRC32 BTN3A3 SYT11 LDB2 DNAJC5B GPR31 SH2D3C UBE2L6 GJD3 TREM2 RASA2 GALC CCR5 RHOJ SERPINA10 ITGAD SUSD3 LILRA1 PEAK1 CD40 SPSB2 CD300C SERPING1 CD53 KLRB1 ADAMTSL4 PACSIN3 NRROS BLOC1S6 BLTP3B SLC31A2 MSR1 CARD8 CD5 CD37 NOL3 TFAP4 DDR2 TMOD2 TLN1 RAB31 CFP CD244 IFNGR1 PLCG2 ATP6V1B2 AKNA RNF13 GNB4 NFKBIL1 SNX20 LYL1 GRHL2 APOL4 CCL23 GFRA2 PIK3R5 XCL2 UAP1L1 LUM IRAK4 LILRB3 MGAT1 PLA2G4C CALHM5 ITM2A CCL2 EEIG2 STK38L CD300E ARHGAP15 FN3K TBC1D10C CD93 GSTP1 CLIC4 NUCLEOLIN SLC1A3 ZNF438 LILRA4 CD83 LMO2 MOXD1 ZEB2 GTF2A1 IL27 DPT SGCG MS4A3 FHL1 APOBEC3C APOC1 ATP8B4 APBB1IP NEK8 C1QB RIC1 IPMK NR2F6 SIGLEC12 IKZF3 HBD FAR2 ABCD2 FOXP3 FOXN3 CR1 OSM AOAH RTN1 LRP1 LHFPL2 SETD6 TBC1D2B HVCN1 SIGLEC11 TARDBP PLEKHO1 SLC8A1 LAPTM5 CYB561A3 APOA2 TNFAIP3 RNF130 IQGAP2 KCNK13 STAT4 OR6B1 PTGS1 TRAF1 SLCO2B1 IFIT2 MCEMP1 TLR6 DCANP1 TMEM150B CLEC5A MITF JAK2 STX12 MAN2B1 NR1H3 F13A1 RAB40C MFSD1 TBC1D4 CSGALNACT2 MARCO PRKCH NRBF2 SAPCD1 MAFB BST1 RASSF2 UBD KCNJ5 LOXL3 PPM1M IL2RG CD300LF CREBL2 SPPL2A JCHAIN SSH2 ARHGAP8 UBE2J1 CCL3 ERCC6L2 FFAR4 ZNF692 FKBP15 INTS11 SLC35A5 CEPT1 GRB2 HECA KLRC4 CYYR1 INPP5D PKD1L3 SELPLG LACTB CCDC88A LLGL2 SELENOP CD69 GZMA TYROBP SERINC1 PABPC5 ACVRL1 MS4A14 DPEP2 CRTAM AFP GPR141 CHRNA6 PREX1 CDX1 RAB8B OLFML1 RHOH IL4I1 TMEM26 MS4A6A HPSE BSCL2 NOP58 RCBTB2 PSMD4 HLA-DMB IRF5 HK3 TICAM2 PRR3 CD36 CD68 CXCR6 HLA-DMA FCRL3 TENT2 ADRB2 GZMH RGS1 CCL8 CCL4 TIPE2 CNKSR1 OSBPL11 CD3G RTP5 PTOV1 CEP85L FCGR2A HLA-E SOX4 P2RX1 CTSC CD86 APOE CD163 CYBB BCL2A1 CALCRL TRIM22 CCL24 PAPSS1 IRAK3 CCSAP OSCAR ADA2 MYO1F FCGR1A OLFML2B GAS2L3 TSHZ3 EPS15 CAMK4 IL7R LRRC25 LNPEP P2RY14 FAM168A NCF2 KLHL6 SGK3 TMEM255A CXCR1 CSF2 DIS3L2 PIK3R6 MAF IL2RA STAT1 SIRPB2 HLA-DQA1 NECAP2 IL18BP OLR1 DAPP1 DDX39B EMILIN1 FRMD4A GPRIN3 NOC2L ABCA9 RASGRP4 TNK1 HS3ST2 RAB30 SIGLEC6 GPR150 IRF1 RP2 CXCL10 TNFSF8 SIRT3 CD274 PTGIR MTMR6 HELB TBC1D1 ABCG2 PKP3 UBASH3A IL12RB1 OVOL2 IRF8 HCLS1 LRRC47 WIPF1 GAPT PDE4B HPGDS PCYT1A SLC25A40 AGAP2 FOXK2 PALD1 NXPE3 CD80 IL18RAP ASGR2 SNX3 HSF5 KLRD1 HLA-DPA1 SUSD6 FMNL3 FMNL1 RESF1 SETDB2 GIMAP2 RGS19 PEA15 STAC3 FIG4 MOB3B RELT ABI3 DCN PLA2G2D HCST RAPGEF1 NLRC4 CCRL2 RGCC LILRA5 PTCRA GYPC CLEC4D GPR174 PPT1 PECAM1 PYCR2 PDE6G SPATC1 ARL11 KCTD12 RGS13 ZNF267 CD2 RAB32 FCGR2C SAFB SPOCK2 KCNJ10 CTBP1 ADGRE3 RECK S1PR1 ZNF446 TRIM28 TRAT1 GSTM5 SLA PTGER4 FFAR3 BEST1 SVEP1 TSPAN32 SDC2 MRPS26 TMEM106A TTYH2 THEMIS2 HCK GNG2 TNFSF12 IL1B SLC2A6 GBP5 TAGAP KBTBD8 MCTP1 GM2A UBASH3B CD27 TIGIT PDE5A FMO1 MOSPD2 GSDMA IL10RA VTN CD4 TNFRSF17 IGSF21 NCR3 MAN2A1 FYB1 PTAFR SLC18A1 ZNF101 DDX54 FEZ1 RAP2A ZBTB6 CALHM6 MFNG CRISP3 ZNF831 NIN RXFP1 CD3D MPEG1 CCDC12 ABCA6 VSTM1 ZNF205 SMAP2 HLA-DRB1 P2RY10 ITGA8 FCHSD2 CYTIP PFDN2 PTPN22 ZNF444 TCF21 APOBEC3D PVALB MKNK1 GNAI2 NLRC3 TLR1 IL10 ARHGAP9 IGFBP7 HMOX1 CD209 SLIT3 CAMK1G A2M LITAF MPHOSPH10 TRPV2 DAB2 SPARCL1 MNDA MAP3K7CL SAMD9L RB1 PAICS SIGLEC7 PTGDS SIRPG RASSF4 PLB1 ANKRD44 SLC40A1 CPN1 PILRA CMTM6 SLC29A3 TNFSF18 ATP1A4 EBI3 FCGR3B FGR DRC4 ICA1 ITGB7 AQP9 CORO1A OSBPL8 C1R CD52 ADGRE1 SLC31A1 MTM1 GPR183 SF3B4 LPAR6 SIGLEC14 TNFAIP6 FGD2 IGSF6 ADAP2 IFFO1 CD74 GPNMB SLC16A10 TPK1 PRKCB FGD3 SNX10 ITGAM MFAP3 FPR1 COLEC12 HAPLN3 PIK3CD NAGA EMILIN2 SLC38A6 HLA-DPB1 DSE TMEM121B NAIP CASP5 ICOSLG ARHGAP30 EPCAM CYSLTR2 IL17RA LRRK1 FHL5 HSD11B1 APOL6 GAL3ST4 CCR8 GFI1 PTPN6 PSTPIP2 ZNF80 PUS1 PPARGC1B GZMK IL15 DDX51 ITPR2 PWWP2B EAF2 TINF2 C3AR1 ACSM5 PKD2L1 SPN CYLD PI4K2A FCMR APOB FIZ1 MARCKS FGD5 LY9 HEXB MYO9B RAB33A CD163L1 ADORA2A PPP1R16B AXL FGF7 SERPINB8 GPIHBP1 CYTH4 ITK HPS5 ACAP2 ENPP2 SLC25A30 ENTPD1 SELP TIFAB EPB41L3 CD44 ADGRL4 LAIR1 CD8A GPATCH11 CD247 PLA2G5 SASH3 ATG3 PNPLA6 SPI1 TLCD1 ITGAX MMP19 MS4A7 APOBEC3G LTA NOD2 DOCK8 CNRIP1 PLA2G15 NPL CPVL GIMAP4 APOBEC3A PLCL2 SMYD5 ETS1 C5AR1 PLSCR4 PCDHGB7 LAX1 NTRK1 SACK1H CD6 SH3BGRL GIMAP6 ASB2 AZI2 GIMAP5 RNF220 CD160 SLC25A10 CLEC4C TSPAN33 HNRNPA1 PARVB TNFRSF1B IL9R ESYT1 PYGO2 NDST2 MZB1 ENG DMXL2 RIN3 NCF4 SYK MYD88 OGFRL1 CDC40 TMEM229B CD28 NABP1 ARHGEF3 DNASE2 TMEM266 PTPRO VASH1 LILRA6 PYHIN1 NEU3 CXCL12 VSIG4 GPBAR1 COL6A5 TNFSF13B CCDC50 ZEB1 MAZ SIGLEC9 PTPN1 TIMD4 CCN4 ITGAL TBXAS1 CASS4 CNTLN C1QA MAT2B SLC2A5 MRPS9 EOMES NAAA PTK2B LYVE1 RASGRP3 SFTPC PLGLB2 S1PR4 PTGDR ALOX5 RAC2 DUS1L CD300LB MMP12 CEACAM21 EPB41L2 CD72 SNRPA ITGB2 PIP4K2A CLEC4A UHMK1 CPED1 PRKG1 BLOC1S4 CAP1 LAT2 KLRG1 ZCCHC24 LIPN VPS26C HCFC2 MERTK TNFAIP8 NKG7 U2AF1 TMEM86A CALHM2 FPR3 SESN1 SLC9A9 RAB40B SCIMP NTAN1 FPR2 QKI MCUB BTN2A2 AGTPBP1 NCR1 HTRA4 PIK3R1 DNASE1L3 PRCP THAP4 GRIN3A PALM2AKAP2 CLEC6A PSAP LYN HLA-DOA ACER3 ESRP2 PDCD1LG2 SAMD3 CLC PIEZO2 CIITA JAZF1 CD3E PPP2R2B FAM78A LY96 SLC25A46 ST3GAL2 RGL4 CPA3 CTSS TMEM52B STX7 CTSZ FBRSL1 SEMA6B GPR18 RAP1A FMO2 SAMSN1 EVI2A LEPROT LILRB1 PLXNC1 TDRD6 ATP6V0D2 CTSB SNAI3 HACD4 SOWAHD OSTM1 ADPRH LILRB4 SNCA ZNHIT2 TRAF3IP3 GMFG NLRC5 GPATCH2L CXCR4 CYP2U1 RRAGC SIRPD CYB5R4 SLAMF1 TLR8 IGFLR1 LRRC8C TBC1D9 PRPF40B PLXDC2 SLA2 TLR7 GMIP TGFB1 MYBBP1A CRLF3 CCHCR1 SYF2 DOCK2 TEK PIK3AP1 BHLHE41 EIF5B ARSB SRGN LRCH1 ATP10D SIT1 CDK2AP2 ASGR1 ZBTB32 AOC3 PRSS36 ICAM3 GNL2 CASP1 CLEC10A CCS CMKLR1 ZNF366 CD48 RHOG DAZAP1 CPPED1 SH2B3 HS3ST3B1 SIGLEC8 APOL3 GIMAP7 DCSTAMP MAP3K3 CCL13 XCR1 TRIM11 MANEA CD40LG XPNPEP2 PIK3CG PIM2 RASAL3 GPR34 TGM2 HGF ARHGAP25 NBN VIT PVRIG GPR65 RUNX3 ACP2 IL18R1 CD8B HLA-DRA N4BP2L1 STAB1 OSTF1 LILRB5 RNF144B ACP5 FCGR2B PSMC5 C1S CYRIA TMEM119
Column: oncotarget-08-91860-s003.xlsx-G_All_genes_coexpress_with_TLR4-Gene_Symbol

Genes (945): PGBD2 CHFR ELOC ERH ZNF546 CKAP2L BYSL ERGIC2 EPB41L4A ZNF385B DPH7 COQ5 KAT2B IGIP HMGA1 PCF11 CDC123 ARHGEF12 TTK STX6 VPS13C PTPN13 MRPL17 PDCD2 TUBA1C DNAJC9 MID2 PTK2B MCM7 FGFR2 MAGI3 MARF1 TAS2R3 SGO1 EXOSC4 PLK1 CEP76 EFCAB6 ROS1 ZFP2 PDZD2 RPS6KA3 ZNF672 AFF1 EMC9 CYB5D1 ARHGAP31 TONSL AASDH PTGES2 ADH1A DCAF13 KCND3 H2AX AUTS2 DOCK8 SLC60A1 YDJC COMMD5 EIF5A KLHDC1 MIS18A MYO9A CKS1B BNIPL MUC1 SGTA FANCI TMSB10 MINPP1 TIMELESS PPHLN1 SUV39H2 RNASEH2A WDR26 GPN1 SMYD4 ANKRD45 GABPB1 LYST CCT4 BUB3 CENPH ECE2 SNRPB2 RBM43 SPAG9 PIMREG DEPDC1B EZH1 TDG SMNDC1 KIF11 ALPK1 IFT140 MTBP PRMT5 MRTO4 HDAC2 ZNF652 GANC TRIM14 SMPD4 KNTC1 FMO5 NPM3 ABCC6 TACO1 CHCHD2 TEX2 FANCB YRDC PFDN2 PTAR1 GOLPH3L CCNB2 SLC34A2 RSPO1 WDR7 SLC18A2 ANAPC7 CAPN3 HERC3 HSF1 KIRREL3 RAN VPS13D CENPM GGA2 CNOT4 ZNF706 MYL6B EPM2AIP1 PFDN4 ECT2 TMEM87A NUTF2 NIPAL3 NDC80 TNS1 CDC20 POLK CUL2 ALKBH2 C7 CCDC86 PNPT1 NME1 CDS1 PPP2CB SRSF12 TUBB3 MASP2 ZBTB4 DDX6 MED27 ALYREF POLQ TNNI3K TRAIP RRP9 RFC5 RABL2A CENPI TROAP ATXN7 NEK1 YTHDC2 NBEAL1 RPS6KB2 CCT5 KDM7A MALL SMIM13 COX6A1 NFATC3 RHEBL1 DENND2B ASAH1 ANK3 ATG101 PDIK1L GAS2L2 TTC12 LRRK2 KIF15 CACNB1 VPS33A RTL5 ROMO1 XPC F11R SAPCD2 RUMY4 RACGAP1 ZNF512 ERCC6L PRKCE MAOA POLD2 DTD1 PDPK1 ANKFY1 SPDL1 SKA3 ZMYND19 PPP2R5A PPIAL4C KIF20A PLA2G4F PTMS CMSS1 DTYMK FAM161B H2AZ1 ATP1A1 TOMM40 NCAPG CKAP2 CENPA SLC25A30 RPN1 PPIA STOML2 YY1AP1 MAMDC2 MZT2B AUNIP SLBP KLHL20 CEP112 SNRPF EFEMP1 RAD51AP1 POLR3GL STRAP CLINT1 RNF7 CYCS PNO1 CHCHD3 GINS1 CLCC1 DBN1 GADD45GIP1 EFCAB5 CHRDL1 SORBS1 PPIH STX17 PBK SERTAD4 CARD8 PEDS1 PPP1CC CGNL1 GTPBP4 ARHGAP44 KIF23 CACNB4 VRK1 EBNA1BP2 HERC1 DKC1 ATF7 PPP1R12B LRFN4 SEC13 ABT1 SLC15A2 UBE2N GTF2IRD2B MTFR1 CENPL NFKB1 OLA1 WWC1 NTMT1 CENPW BOLA2 TBCB UBE2S YWHAZ CISH MTM1 SINHCAF NEXMIF APLP2 ACADL EVPLL PLEKHH2 ALDH9A1 TEX30 MRPL2 DDAH1 C4BPA THOP1 VEPH1 FMO4 MAPKAPK5 GPRASP1 TFPT PRSS12 SNRPC PRR11 IL6ST TPX2 TOB1 MTFP1 TRANK1 AHCYL2 IQGAP1 ZMAT1 PIBF1 SLFNL1 FEN1 MRPL37 RAD54L HTRA2 GARNL3 MIX23 ARID4B SAP30L UBE2T MPHOSPH8 EIF2B1 COA7 RASSF5 PGP PUF60 PPP4C SPN CHD9 STING1 RNPC3 ARHGEF6 POP1 HSPE1 STIL SACK1D SRM TPI1 AP1G1 UHRF1 KRT18 LYAR DMRT2 IFT38 DDX56 ZBTB43 DEPDC1 NFAT5 TMEM106C CFL1 EZH2 PCNA CSNK2B GPC4 APC BTG2 KNSTRN MANF CDKL2 PHB1 CFAP221 TPD52L2 PDSS1 DPYD MASTL CENPO ANKFN1 RUMY1 PDRG1 TARBP2 DPYSL2 CBS DENR KPNA2 ZNF791 MRGBP THUMPD1 SNRPA1 ENOPH1 RFC4 ARPC3 DFFA EIF5AL1 CYFIP2 BCL2L12 RAPGEF2 NUF2 RAB14 ABI3BP RBL2 PJA2 POC1A RNF20 AKAP13 KIF16B USP44 RC3H1 LSM7 DSCC1 REPS2 CDC25A FYCO1 NDUFA12 DLGAP5 IMP4 PAFAH1B3 SHROOM4 ZFAND2A AGO4 PUS1 LRR1 CDCA3 ZC3H6 PWP1 NDUFA9 LIMD1 CSE1L CTU2 CDC34 HMGB2 SNRPB HSD17B4 XRCC3 GATC VAMP2 LMNB2 SPHK1 TET2 FBXO5 ARL2 RORA EMC8 PRTFDC1 RUMY2 TCF21 PDE4DIP SNX1 COMTD1 SCAPER PNP PRDM2 SLC22A3 GTPBP2 PSMD13 EFCAB14 NME6 RANGAP1 NEDD8 TBC1D8B NOC4L MR1 FAM13B SMUG1 GALNT18 DNAJC27 ANKHD1-EIF4EBP3 EIPR1 ADRM1 PSMD14 UBR3 FTSJ1 ORC6 RAD51 CREBRF MELK MTUS1 FBXO34 PFDN6 ADAMTS8 ARHGAP24 GET4 SNRPG CDC45 GTSE1 MFSD2B DOCK4 RAB35 TACC3 MRPS16 SCN4B MTR CD302 TICRR ASF1B TWF1 GTF2IRD2 CGAS TIMM44 PER3 TDRD3 ZNF608 TXNIP YKT6 USP54 SNX30 SYNE1 CDKN3 CDK2 PUS10 MAPRE3 UBA2 MTMR12 TAPT1 HDC CERT1 KIF14 PHF19 PRIM1 KDM6A GNAQ UBE2C ZNF510 REL DMXL1 GSAP DHX37 COLEC12 CLIC1 KIDINS220 CHEK2 TCEA3 ARHGEF39 PACC1 CPAMD8 IFT172 CD164L2 ZNF490 CPEB3 TTL CTHRC1 MPLKIP MTFR2 MAST4 CCDC167 KAT7 PIK3R1 STK32A TCF3 TMEM8B NOP56 TEF RANBP1 RAD54B ZNF106 TMEM167B ZWILCH RCOR3 TAF11 GLRX3 FOXM1 NOP2 TCP1 SNRPD1 PRELID3B CENPN MCM10 CCT7 FRY SRGAP3 ADCY9 VEGFD MND1 PCGF6 DCAF6 MRPL12 MEF2A PRKCB SEMA4A PSMA2 PPIF MYBL2 PRMT1 MAD2L1 TBC1D31 FANCG TOM1L2 PREB YBX2 SREK1 ZNF665 SRSF9 STOM GPD1L SYNJ1 PAK1IP1 SCAI PRC1 BUB1B CENPE RNF126 SUSD6 ABCA8 GNRHR MEF2C NEK2 BRI3BP NAA10 TIMCC ASH1L ERBB4 CDCA8 CARS1 AIMP2 PSMC3IP ANKRD44 ZWINT SCN7A POP7 TRIAP1 CACNA2D2 SPC24 PTCH1 SCN1A FAM184A MRPL15 ORC1 KIF27 MRPL52 PITPNM3 TWF2 AURKB MTHFD2 DDX17 TUBA1B PHACTR1 ARL6IP6 RNASEH1 RCE1 PABIR1 RPRD2 CEP68 DIABLO WWP2 XRCC2 PIH1D1 ARMC1 FGD4 MAD2L2 PREPL ARSD SPC25 ESPL1 MGRN1 GLUL CPEB4 CBX7 ZPR1 DHCR24 HSPD1 IL6R F11 EMP2 ARID4A TOR1AIP1 CHEK1 NCAPH SUSD4 CEP55 UCK2 WDFY3 CDT1 ATP6V0A1 ZCWPW2 MRPS2 MRPL11 PURA RUVBL2 TYMS SHMT2 JAK1 GOLT1B NFIA PIGR GAB3 TRMT10B RNF34 SLC35G1 CENPK PTTG1 RXRG SFTPA1 GPS1 CD1E CCNA2 VMA12 DNAH11 FANCD2 RAE1 RRP36 YARS2 WDR74 TUBB LPCAT2 AHCYL1 UBE2M PLCE1 CIP2A METTL14 ERMAP PYCR1 ATAD3B GTF2H4 ATP13A4 STIP1 CYP4V2 KIAA1671 MCRS1 PPP1CA PA2G4 CADPS2 PCLAF ATOSA PKMYT1 HJURP EHF ZNF264 KMT2E TLR3 CDCA5 MAP6D1 NUDT1 MPZL2 BUB1 TOMM5 PSMA7 UFD1 AQP4 PPM1G TRIP13 HASPIN CARF YBX1 F8 NUDCD1 STAT3 MICAL2 CCDC59 SMARCA2 RTN4RL1 DDX55 MZT2A DRAP1 SNF8 UNG UBE2F NKIRAS2 ZNF48 BBS1 SLC25A23 GRIA1 NUSAP1 PGAM5 GNB1L CDC25C CYC1 U2AF2 NELFE ARHGEF2 MAGOHB NCBP2AS2 HRAS WRNIP1 TRAPPC11 PARN SPEF2 KCTD7 ZFP3 HLF DEPTOR RASGRP1 BLTP1 KIF4A MRPL47 KRT8 POLE2 CAMK2D PIF1 ABCA3 RECQL4 TRIM13 MUS81 IRF2BP2 ANKHD1 TMPO CIRBP MAML2 SLC35E1 PFN2 DGUOK NCAPD2 STXBP1 MRPL42 PLK4 TEAD4 FNIP2 CCNB1 ATP5MC3 BANF1 IGSF10 BIRC5 XXYLT1 OIP5 FOLR1 GINS2 SLC41A1 NABP2 PGAM1 DBF4 ITGA9 PHKB CENPQ RBPMS EEF2K RRM2 CENPC DDX47 ARV1 EEF1E1 SPG11 FAM216A MBNL3 VPS39 MEST PSRC1 SENP3 POLR2D KIFC1 A2M SGMS2 TIGD5 ATAD3A CDCA2 SLC39A8 GNAO1 PSAT1 STMN1 MRPS10 PDE4A FCHSD2 ZFX NFIX PARP16 PARPBP RALA RGL1 TMEM243 ITSN2 ADA INMT MCM2 CACHD1 PSMG3 SFTPA2 UQCRC1 RNASEL SNX29 DPH2 HMMR PARP4 LRP2BP PPP1R14B ZNF589 SLC27A1 CRY2 DOCK9 CDCA4 C3 SPATS2 PSMD9 ZNF511 ETV1 IGF2BP3 ANGEL2 TTC23L ATP7A TLR2 ARL6IP4 NIF3L1 ACTL6A LSM5 XPA EIF2S1 GMNN CYLD PPIL1 MAN1C1 ZNF658 LRRC42 RAD21 SOAT1 TACC1 CNOT6L RFC2 NR3C2 NUP85 SELENBP1 ADH1B PLXNA2 RBSN TIMM13 CYBRD1 CBX3 EXOC8 PSMB5 SLC4A4 ARB2A MLF2 CDK1 REV1 DYNLL1 DDIAS SKA1 SETDB2 SPAG5 TFAM KIF18B CTSO MIF EME1 NUP37 AURKA ZNF441 ANAPC5 MCM6 GAPDH DDX39A ZNF557 ARHGAP11A MS4A2 MAGOH FASTKD4 HAS3 MRPL51 KIF2C SNX25 EMG1 SFTPD TOP2A SLC52A2 MRPL3 DISP1
Column: oncotarget-08-91860-s003.xlsx-I_All_genes_coexpress_with_TLR5-Gene_Symbol

Paper: PMC5696147 (part 1 of 2)
